Gene lists read by software from the paper's tables and supplementary files (Rummagene). Names were converted to human gene symbols, whatever the organism studied; row order is not kept.

Genes (377): SLC35A3, WNK1, TRAPPC6B, ARHGAP17, TRDMT1, PPIP5K2, GPATCH8, HECTD2, RAD51D, LETMD1, AMBRA1, IRAK1, ABCD4, GCOM1, MYSM1, RAB28, SRGAP1, LARP4, POLDIP3, SAAL1, RPN2, CREM, DLG2, CCDC81, CEP295, LDLR, METTL26, ACAD10, UBR4, SPG21, WASF1, LRRFIP2, INPP5A, RREB1, LTBP4, MPHOSPH9, ENAH, TARBP1, CLIP1, DENND4C, TPM2, WASF3, ZNF263, RPL10A, PTH1R, PRUNE1, RAD51AP1, SUN1, HMGN1, KIF21A, LRR1, MPDU1, SEC31A, CFAP221, ABI2, MEAF6, AGRN, N4BP2L1, TPM3, DOCK6, MDM4, ZMYND8, ZNF559, MCUR1, TRERF1, PLEKHN1, FAM168A, CHN1, EIF1AY, NBPF11, POSTN, PPIL6, NIN, PIGP, INO80, VAV2, GPATCH2L, ANKRD39, KANSL2, ZNF451, CCDC33, PHLPP2, KRIT1, MAP4K4, IFI27L1, HNRNPC, TTC13, RCOR3, TP53I13, FAM228B, USP8, GOSR2, MLIP, NUMB, UCKL1, SLMAP, MAP4, NEK1, CAMK2G, YAF2, NEMF, RAD52, MANBAL, HSPA12B, ELN, COP1, HGS, ARHGEF1, FCHSD1, IFI16, KCTD17, BIN1, CDKL3, TARDBP, MRNIP, LRRC40, CCNY, TCF3, STAU2, DLG1, SP100, LIN54, MGAT4C, SHF, SPOP, PHTF2, PPHLN1, IL1RAP, ALPK2, SEC24B, PPP2R3B, COPZ2, CEP70, COX6B2, ADGRD1, CAMSAP3, CELF2, TMX3, MAPK12, COL25A1, VEZT, GCLC, TEX264, MRPL55, TYK2, NPRL3, PIGF, NGLY1, KANSL1L, FLRT2, EPB41L3, ARHGEF7, PTK2, HDAC11, ALG9, EYA1, PPFIA4, CHKA, RUFY1, TNNT2, RPAIN, SORBS1, HELLS, SFI1, RABL2A, MEGF6, HSD11B1L, ELF2, EXOC7, THYN1, CNOT2, WASHC3, MARK3, RAP1B, PDLIM5, ARMC9, TXNRD1, ABLIM1, KIF23, UBE2D2, PKM, SLC35D4, EYA3, NPHS1, YPEL5, ERMARD, PRR5, COL13A1, EIF4G1, PDLIM7, MTA1, CHD1L, MFF, RABEPK, NUDT3, EXOSC7, SPIDR, GOLT1B, PPP2R5C, IDH3A, BRD10, STAU1, VPS13B, MLH3, DBNL, CHFR, OSBPL9, ENOSF1, BCAS4, TCAIM, DNM2, ZNF418, CTNS, RILP, MRPS18C, P4HA1, ACAD8, SLC6A16, ZNF655, RYR2, NSRP1, ZNF43, BCL9L, SNAPC3, ATP13A3, MDC1, PACRGL, ZC3H14, CCNB1IP1, RCBTB2, SLC13A3, PRKN, PPIL3, AGBL3, ZNF814, BCAS2, ADGRB2, PDZD2, DISC1, RNF146, TRMT10B, CD46, FLOT2, ANK2, PARN, D2HGDH, CRTC1, PFKM, SH3PXD2A, ACTN4, SPAST, SLC35B4, KDM6A, PARPBP, TMEM245, GART, HHAT, GCAT, FKBP10, ATP8A1, KLC1, WDR19, GCN1, SETD2, SLC8A1, MAPK14, DCAF6, EFCAB13, ZNF664, FAM193B, BKGD, HIF3A, PLSCR1, ACP1, MTRF1, ATE1, PMS1, RABL3, ACTN1, ATXN3, FUBP1, DCUN1D2, P4HA2, NBPF9, ATG13, RNF121, CHID1, INPP5F, GRK4, SUCO, SORBS2, DHRS4, DARS2, GRAMD2B, WDR27, CDC42BPA, PLA2G6, ASXL3, ZC3H11A, TOMM40L, NDUFAF6, ZNF561, PPP6R3, MTHFSD, LRRFIP1, HNRNPM, SEMA6D, ZMYM4, RDM1, FBXO3, NEBL, TEAD3, TPM1, RPS10-NUDT3, PHYKPL, MYEF2, ASPH, HM13, ZNF415, WDR31, LMO7, COA1, PBRM1, SH3BGR, PSMD5, CDH1, NEIL2, TPD52L2, CAMKK1, TMX2, UTY, ALG13, MARK2, RANBP3, LYRM1, SLC25A3, PHF21A, TOM1L1, DMKN, ZNF302, TEDC1, UBXN11, CRPPA, TRIM5, PALM2AKAP2, PLAGL1, MAPK10, DOCK9, NR2C1, CACNA1C, TSPAN11, CTTN, HACD1, TSLIG1, DNAJC10, CTNND1, DYNC2LI1, NMRAL1, TRNAU1AP, KHDC4, MICAL2, CORO6, ZNF559-ZNF177, NAE1, N4BP2L2, MACROH2A1, RBFOX1, CARF, TMEM175, AMHR2, RBFOX2, UBE2F, EPB41L1, UBE2Q2, DNAJC15, CACHD1, PTPRA
Column: 41467_2025_62754_MOESM6_ESM.xlsx-MXE-GeneID

Genes (379): ADGRD1, TP53I13, ACTN4, HNRNPM, INPP5F, DARS2, NAE1, HM13, YPEL5, PARPBP, SH3BGR, GOSR2, SP100, SPIDR, ZNF655, WNK1, TPM2, MTHFSD, BIN1, UCKL1, PRUNE1, TARDBP, ARHGEF7, TPM1, DLG1, MAP4K4, CDH1, DOCK9, ZC3H11A, IDH3A, SPG21, WDR19, EIF4G1, PHLPP2, NGLY1, TEDC1, CCNB1IP1, CEP295, PLAGL1, HGS, PPP2R5C, PFKM, DBNL, HMGN1, SETD2, TPM3, HDAC11, HNRNPC, ZNF814, NUMB, INPP5A, MACROH2A1, HECTD2, MAPK10, TMX2, CREM, ZMYM4, KIF21A, KCTD17, TSPAN11, P4HA2, SFI1, PPP2R3B, MARK3, ZNF263, UBXN11, HSD11B1L, MLH3, ALG9, SLC13A3, PDLIM7, ZNF559, CAMKK1, CHN1, PPIL3, CACHD1, ARHGAP17, SLC25A3, RAP1B, KANSL1L, SLC35A3, SORBS1, RNF146, TCAIM, COPZ2, FBXO3, NIN, ZNF43, ANK2, WASF3, RANBP3, PDLIM5, MANBAL, BRD10, WASF1, ATP13A3, IFI16, MDM4, PACRGL, EYA1, PPP6R3, KIF23, ARHGEF1, PTPRA, MAPK14, ZNF664, ABI2, MAPK12, VPS13B, GCLC, POLDIP3, NPHS1, ENOSF1, CEP70, THYN1, KHDC4, DMKN, GPATCH2L, PALM2AKAP2, CHKA, MDC1, PARN, STAU1, FAM193B, UBE2Q2, NR2C1, TRDMT1, PIGP, ACTN1, MPDU1, TRIM5, RYR2, NMRAL1, HIF3A, ZNF451, PPFIA4, PSMD5, CNOT2, CDKL3, SLC6A16, CDC42BPA, STAU2, CRTC1, GCOM1, P4HA1, FCHSD1, ACAD8, GRAMD2B, LRRFIP2, RABL2A, COA1, FUBP1, N4BP2L1, SAAL1, CELF2, NSRP1, TOMM40L, LRRFIP1, LARP4, SEC31A, RNF121, ATP8A1, AMBRA1, COP1, TRERF1, ALPK2, LMO7, FAM228B, MYSM1, UBE2F, CCDC33, EPB41L3, CHFR, ABLIM1, CTNND1, ZMYND8, ACP1, RPL10A, USP8, KLC1, ATXN3, GART, CHD1L, MTRF1, MLIP, SRGAP1, DNAJC10, TMX3, TPD52L2, PRKN, DNAJC15, RCOR3, TMEM175, IRAK1, WDR27, FAM168A, EFCAB13, CTNS, ASPH, GOLT1B, ENAH, ALG13, NBPF11, KANSL2, TEX264, ZC3H14, HSPA12B, RAD52, SNAPC3, WDR31, LYRM1, WASHC3, CAST, MICAL2, DYNC2LI1, HACD1, RUFY1, PHF21A, MYEF2, PKM, GPATCH8, RAB28, LDLR, TYK2, TRAPPC6B, PLEKHN1, SLC35B4, IFI27L1, PTK2, EXOSC7, OSBPL9, RILP, RBFOX1, SLC8A1, RAD51D, INO80, SPOP, NEIL2, SLC35D4, LRRC40, PTH1R, RAD51AP1, TCF3, TMEM245, PHYKPL, VAV2, CARF, MEGF6, UBE2D2, NEBL, SUCO, MRPL55, EPB41L1, CD46, RABL3, RREB1, CTTN, ARMC9, PBRM1, CACNA1C, PIGF, LETMD1, TRNAU1AP, MPHOSPH9, ZNF559-ZNF177, ELF2, TEAD3, SLMAP, POSTN, MFF, ANKRD39, PMS1, N4BP2L2, ASXL3, BCL9L, CORO6, METTL26, BCAS4, PHTF2, NPRL3, DCAF6, CHID1, SPAST, SORBS2, ACAD10, KRIT1, RPAIN, HELLS, ADGRB2, LIN54, MGAT4C, PPHLN1, HHAT, GRK4, D2HGDH, TNNT2, ATE1, NUDT3, COL13A1, ABCD4, DISC1, NDUFAF6, UTY, PRRC2B, AGRN, GCN1, SUN1, MRNIP, PRR5, MARK2, LRR1, YAF2, EYA3, SH3PXD2A, GCAT, CLIP1, CAMK2G, DHRS4, PLA2G6, MAP4, DCUN1D2, SEMA6D, CFAP221, EIF1AY, MEAF6, CCNY, RBFOX2, FKBP10, BKGD, ZNF415, CCDC81, FLOT2, PPIP5K2, TRMT10B, ATG13, MTA1, PPIL6, SHF, MCUR1, ZNF418, LTBP4, MRPS18C, ZNF561, ZNF302, EXOC7, SEC24B, RCBTB2, BCAS2, AMHR2, KDM6A, NEMF, AGBL3, TARBP1, COX6B2, TTC13, RABEPK, NBPF9, ELN, COL25A1, UBR4, CAMSAP3, DOCK6, ERMARD, TSLIG1, RDM1, RPS10-NUDT3, IL1RAP, TXNRD1, DNM2, DENND4C, TOM1L1, RPN2, PDZD2, VEZT, DLG2, PLSCR1, FLRT2, CRPPA, NEK1
Column: 41467_2025_62754_MOESM6_ESM.xlsx-MXE-geneSymbol

Genes (427): ITPRID2, CPNE1, ARL16, METTL17, CARS1, HPS4, ABHD17A, ZFYVE19, RPL3, ITGA3, PXN, VEGFA, SCNN1D, THOC1, GATD3, MAPKBP1, ASAH1, MOV10, ASGR1, CD46, CCNDBP1, SAMD4A, KRTCAP2, MSTO1, DMKN, ITGA7, RELT, GSAP, HNRNPH1, TRIM45, TMEM91, ATG4D, ARHGEF16, ZNF383, ROBO3, SIRT7, AP1G2, BCKDK, ZBTB35, RPS6KB2, GNB3, VPS51, ZWINT, SREBF1, SEC14L2, METTL2B, CCDC78, NDRG2, CEP170, PNCK, INVS, ARSA, PDHB, PIK3C2B, RASSF4, PPME1, HARS2, UNC119, MLST8, CUL9, NCKAP5L, RALGAPA1, DDX5, NAA25, GMIP, NME4, SCARB1, RPS27, JAG1, ZGPAT, IFT27, INTS6L, ILKAP, FN1, DUSP28, ACAD11, BPHL, LIMS2, POLM, FASTK, HNRNPH3, B9D1, GBGT1, PRP4K, ATG16L1, JMJD7-PLA2G4B, PRDM5, ABHD14B, FGFR1, WDR83, FADS3, COL9A2, VPS52, NAGK, NDUFAF7, OCEL1, SNX32, IFFO1, CCDC57, SLC9A5, GALT, PHLDB1, DERL3, USP20, SYNGAP1, ELMOD3, ADCY6, SPAG4, HDAC7, GBA2, PPP1R12A, FCGRT, PCSK4, ACAA1, AKAP8L, POMGNT1, TRO, MICALL2, NUDT22, RPL13, MEN1, RUFY1, SYTL3, RAPGEF3, REPS1, EXOC3L1, MYO9B, TRIM69, GTPBP3, PNISR, CENPT, CYTH2, MED22, BCO2, MRNIP, TMEM33, STARD3, FAM131B, DDX11, MPPE1, CRACR2B, VPS33B, TSLIG3C, PPFIA4, DALRD3, CFAP298, DPP9, AMT, DDX39A, EFHC1, PTP4A3, HSD11B1L, KMT5C, MINK1, NRBP2, GGT1, MAP7D1, SFI1, HDLBP, RPL18, NELL2, FAHD2A, ABCD4, RCHY1, ECEL1, ANAPC5, NEURL4, GLYCTK, C1orf159, NUBP2, CFAP119, RINL, THOC6, ATG9A, TROAP, RACK1, EME1, PGGHG, CASP2, IFT88, IQCC, RNF207, DET1, CCDC183, SPSB3, JMJD8, WDR55, SGSM3, IFT172, FAM219B, PFDN5, SLC2A11, NAGS, SHMT2, CC2D1B, MYD88, TKFC, DDX46, SF1, RABL6, FAM3A, ALKBH2, SAP30BP, TMEM138, SETD4, SRRM1, ULK3, UNC45A, MRPL52, ZNF692, B4GALNT3, CARNS1, ACTG1, FHIP2B, MAP4K2, SH3BP2, HNRNPM, MYO15B, PDZD7, GORASP1, SEPTIN4, BRD2, CDK10, BDH2, RHOT2, CDK5RAP3, PPP2R2B, CCDC159, DXO, CSNK1D, DECR2, ST3GAL1, PIP5KL1, PSMC3IP, RANBP1, HDAC6, WDR90, RPRD1A, MTMR11, WDR46, PRPF39, SGSM2, HCN3, WDR19, COG4, SLC27A1, DCAF11, PHKG2, VPS13B, EWSR1, CCDC24, ACADVL, DENND4C, LIN37, DNHD1, CAPN2, EXOSC9, CDK2, CDC16, CCDC125, PORCN, TRPC4, HMGN2, ZNF266, SNRNP48, COMMD3, CENPV, PHPT1, CLMN, CCHCR1, SMTN, HEMK1, TSPAN31, PSME2, SULT1A2, FANK1, IL17RC, EPHB6, TMEM150A, ZNF300, RFC5, NPRL2, RNF214, YBX3, GTPBP2, SEC14L1, ZNF232, ZCCHC8, BRPF1, MUS81, ABTB1, EPB41L3, NECAB3, MAMDC4, SETD5, C1QTNF12, RBM6, UCKL1, SRSF5, MDK, PPP1R35, HMGN1, PSMC5, RPS7, RBM25, SLC75A1, CARD19, TSLIG2, OBSL1, NKTR, NCKIPSD, IMP4, APBB1, TRPT1, RPL17, MIF4GD, YDJC, QARS1, NUP62, CACNA2D2, ATAT1, WRAP53, PIGO, DENND4B, RMC1, RBM5, ARRDC1, RSRP1, BTN3A1, CHTOP, GLYR1, ESYT3, DFFB, DUS3L, NCAPG2, WDR73, TAF1C, TTC31, APEX1, MPDU1, ATP6AP2, LPCAT4, TIAL1, NUP54, ATG16L2, RABGGTA, BTBD3, CARD8, NUDT8, FCHSD1, COQ8B, PLEKHH2, PIAS3, EZH2, RAD52, PNKP, B4GALT3, TJAP1, TMEM234, JUP, APBB3, NICN1, LGI4, FAM241B, AMHR2, RPL10A, STING1, ESPL1, TEKT2, ZNF160, ARFGAP1, PILRB, ARHGAP27, INPP5J, KLHDC4, ENDOV, FNBP1L, MAEA, NELFCD, RRP8, ARFGEF1, USF2, ERCC3, PSMD11, ZSWIM7, ANKZF1, IQCK, ISCU, PCNX2, ZC3H14, YBX2, PLCB2, NSD1, DDAH2, MPZ, CHORDC1, PLAGL1, PICK1, ATP1A3, TSPYL2, POP5, MARS1, UBE2V1, HMG20B, CELSR3, ARL6IP4, RPS15, TCF3, LRRC51, TGOLN2, TSPAN32, EBF4, PIDD1, NAALAD2, NSUN5, CDK20, MFAP2, ATXN2L, TPCN1, LARGE2, AUP1, NPHP4, CLK4, HERPUD2, WBP1, ZSWIM8, FCSK
Column: 41467_2025_62754_MOESM6_ESM.xlsx-RI-GeneID

Genes (427): FHIP2B, LIMS2, RALGAPA1, JAG1, C1QTNF12, ATG9A, PRP4K, TRO, IFT172, SPAG4, ARL6IP4, TMEM138, RPL10A, MEN1, PIDD1, IFT88, THOC1, RACK1, ST3GAL1, PTP4A3, RPL3, CCDC125, SLC75A1, ZSWIM7, CDK20, MYO15B, DDX39A, GBA2, NUP54, ARL16, RABL6, DPP9, ZBTB35, ZC3H14, TSLIG3C, WBP1, PICK1, CLMN, THOC6, WDR19, METTL17, SGSM3, PPFIA4, CASP2, ERCC3, VEGFA, PRPF39, ILKAP, NECAB3, DET1, SLC9A5, JUP, RFC5, SNX32, RBM5, NUDT22, GGT1, ZNF266, EWSR1, ATG4D, ADCY6, NAA25, KRTCAP2, VPS13B, CCDC183, GBGT1, CCHCR1, SLC27A1, CARS1, FCSK, ESPL1, APBB1, MUS81, RPS6KB2, DALRD3, KMT5C, NPHP4, GORASP1, SMTN, WDR90, BRD2, NELL2, HMGN2, DXO, DENND4B, CDC16, INVS, ASAH1, CCDC159, COQ8B, PSMC5, HNRNPM, ZGPAT, NME4, MOV10, CARD8, NCKIPSD, JMJD8, TJAP1, EME1, PPP2R2B, DECR2, ZNF232, APBB3, B9D1, CARD19, B4GALNT3, CDK5RAP3, NDRG2, MTMR11, SETD4, CLK4, MYO9B, MPPE1, CENPV, GLYR1, PSMC3IP, SRRM1, PCSK4, IMP4, PSME2, WDR83, CRACR2B, CFAP119, ABHD17A, ZFYVE19, LRTOMT, USF2, TMEM234, RRP8, PNKP, SYTL3, SEC14L1, AUP1, TPCN1, EFHC1, BDH2, OCEL1, CC2D1B, IFFO1, NUP62, WDR55, ACTG1, MED22, AKAP8L, PPP1R12A, UBE2V1, ROBO3, NEURL4, AP1G2, RABGGTA, HNRNPH1, HNRNPH3, MYD88, NCKAP5L, TCF3, POMGNT1, FAM219B, FN1, ARSA, HEMK1, RPS7, TRIM69, PDZD7, ELMOD3, NAGS, MIF4GD, RAD52, SLC2A11, UNC45A, VPS33B, CDK2, RELT, RPL18, NCAPG2, CELSR3, SEC14L2, ZCCHC8, PILRB, B4GALT3, STARD3, SFI1, ITGA7, RBM25, SCARB1, RASSF4, NKTR, SREBF1, LIN37, TSPAN32, CACNA2D2, DDX5, DUSP28, MFAP2, RANBP1, PHLDB1, NELFCD, KLHDC4, PPME1, PIAS3, RHOT2, ALKBH2, ENDOV, GNB3, MSTO1, MICALL2, LGI4, RBM6, PHPT1, COG4, MPZ, ASGR1, ECEL1, ARRDC1, RCHY1, RPRD1A, RAPGEF3, HPS4, YDJC, PCNX2, COMMD3, DDX11, ULK3, CFAP298, CCDC78, HDLBP, POP5, GTPBP3, PNISR, SGSM2, MAP7D1, ACADVL, PIGO, RPS27, COL9A2, SAMD4A, PLCB2, EPB41L3, ATG16L2, NICN1, ISCU, TRPC4, PPP1R35, ATP1A3, FGFR1, AMHR2, VPS51, SYNGAP1, PDHB, SH3BP2, MRPL52, CARNS1, RNF207, NAGK, HDAC7, DDX46, RSRP1, NSUN5, ITGA3, OBSL1, TMEM33, ABTB1, INTS6L, PRICKLE4, HMGN1, BTN3A1, IL17RC, CSNK1D, REPS1, TMEM91, DMKN, ATXN2L, CCDC57, NRBP2, NUBP2, FCGRT, SNRNP48, CHORDC1, SAP30BP, FASTK, RMC1, ATAT1, EXOC3L1, YBX2, ARFGEF1, METTL2B, ARHGEF16, IQCK, DENND4C, DERL3, RUFY1, RPL13, EZH2, NAALAD2, GMIP, MDK, UCKL1, CCNDBP1, DFFB, PIK3C2B, SEPTIN4, PAXX, RINL, ANAPC5, ABHD14B, BCKDK, FCHSD1, MPDU1, RPL17, STING1, WDR73, FADS3, HARS2, EBF4, JMJD7-PLA2G4B, RPS15, SIRT7, SF1, APEX1, ARFGAP1, MAP4K2, TEKT2, CDK10, TSLIG2, CENPT, MLST8, NSD1, ZSWIM8, SCNN1D, ZNF300, TAF1C, DCAF11, TRIM45, LARGE2, PGGHG, GLYCTK, CAPN2, HCN3, SETD5, CYTH2, SPSB3, TSPAN31, PLEKHH2, DDAH2, CEP170, ABCD4, ATP6AP2, WRAP53, BPHL, ATG16L1, MINK1, ZWINT, FAM3A, GTPBP2, GSAP, GALT, FNBP1L, FAM241B, FAHD2A, LPCAT4, HMG20B, GATD3, FAM131B, CPNE1, EXOSC9, NPRL2, DNHD1, CHTOP, MAPKBP1, UNC119, NUDT8, SULT1A2, SHMT2, CUL9, TROAP, RNF214, ANKZF1, HSD11B1L, SRSF5, MAMDC4, PNCK, AMT, TKFC, ZNF383, TGOLN2, TMEM150A, MAEA, DUS3L, ARHGAP27, ZNF160, POLM, PHKG2, PXN, VPS52, TRPT1, ACAD11, ACAA1, ITPRID2, C1orf159, MRNIP, PSMD11, TIAL1, BCO2, ESYT3, PIP5KL1, BTBD3, BRPF1, IFT27, PFDN5, FANK1, NDUFAF7, IQCC, CD46, HERPUD2, YBX3, INPP5J, WDR46, HDAC6, CCDC24, USP20, PLAGL1, PRDM5, ZNF692, PORCN, TTC31, EPHB6, TSPYL2
Column: 41467_2025_62754_MOESM6_ESM.xlsx-RI-geneSymbol

Genes (348): PLEKHH3, CHTF18, CLCN2, ZNF695, CYREN, EZH2, WBP1, ZFAND1, TTC8, RABGGTB, PHC2, PLCD1, PARD3, TMEM150A, SEPTIN2, MICAL1, ANGPT1, ATG4D, ATP5MC1, APTX, CNBP, PRRC2C, SETD2, PCBP3, CHD3, SPATA18, BCL2L11, NOC2L, ANK3, EIF4G2, APEX1, POLL, GAPVD1, TRAPPC6B, HECTD4, PHC3, SLC9A6, MFF, TRO, PRMT5, NETO2, CPNE1, ZXDC, RGS9, IMP4, TMEM231, MADD, CCDC14, PHC1, ISYNA1, BAG6, DPM1, CES2, TTLL3, FHIP1B, TESC, PLPPR2, CCDC33, C18orf54, ZNF418, HPN, MAPK10, PRPSAP2, STARD10, BECN1, ESYT3, KIZ, BRF1, NBPF9, MMS19, PHKG2, DAP3, USP5, PCNT, HDLBP, TACC2, CNOT8, NTMT1, GALE, ITPRID2, BCLAF3, SLC37A4, CTDSP2, DPH2, CD46, TRMT10B, TRIM24, PFDN5, ZMYM5, GMPPA, KLHDC8B, SMARCAL1, IP6K2, FANCL, PSEN1, NAA60, INPP5J, HNRNPH1, POLM, BDH2, GPR162, RANBP3, ADAR, NOAZFP, HPS1, ZNF558, MTRF1, MRPL55, R3HDM1, GOLGB1, DCUN1D4, TRIM16, TANC2, DYNC2I1, SLC44A3, RMND5B, ZGPAT, CLK3, TWNK, MYO5C, CCDC191, PTBP3, PNPT1, HDHD2, LMO3, MAP4K4, BANP, TMBIM4, TNNT2, ADCY9, SSBP4, CYB5A, PRKCSH, NUDT16L1, KAT2A, MRPL21, PTPN4, LRRCC1, FBLIM1, PRPS2, DUS3L, NELFCD, CCNL1, BTAF1, ZNF276, KCTD18, NPHP1, HGFAC, ZNF302, PIGA, RALGDS, CCNQ, VPS29, FBXL19, PLAGL1, AP1G2, BRCA1, ARMCX4, RALGAPA1, ZDHHC4, HYI, PBX4, MBD5, EPS15L1, PGAP3, SMARCA1, BCO2, ASAH1, SLC22A17, SLC25A3, PCMT1, ODF2, CERS5, CTSL, ATG16L2, ZNF384, AACS, BCL9, PIDD1, SEC31A, MIB2, GCNT2, KLHL17, POP5, CCDC136, SFSWAP, NDUFAF6, DNAJC27, SMUG1, TPM1, AMHR2, BLTP1, ZNF415, INO80E, MATCAP1, SMARCB1, CEP170, CPS1, HEXA, ST3GAL4, BZW1, PAK4, CENPX, TMEM126B, TRMT9B, EFEMP2, SH3YL1, ADAMTS7, HNRNPC, PABPC4, ELOVL1, PDZD4, ATOSA, FAM114A2, VPS28, ATP13A2, ECT2, AZIN2, ILKAP, ZNF35, SASH1, ITGB1, ZNF561, DENND1C, CELF2, INTS6L, FBXL2, ZNF280D, ADISSP, RAD52, KIT, RWDD2B, SMARCA2, BRWD1, GORASP1, CLEC16A, PLXNB2, COP1, FANCI, TAF1, RALGPS1, ZNF383, COMMD4, CEP83, ABCA5, TMEM106C, RB1CC1, ADD1, KIF2A, SREBF1, ZWINT, CWC25, FAAP100, CFAP410, PNCK, ING4, ROBO3, EHBP1L1, THBS3, WDR73, EFR3A, SLC25A14, GPN3, CCDC120, ZNF101, ENTPD4, FUZ, ZBED11, ALG13, AKAP8L, RAP1B, UFD1, ZMYND8, CCHCR1, POLR2G, MAGIX, KAT6B, ACAD9, CPLANE1, PYROXD2, TIRAP, ELMOD3, SURF2, ENSA, SYTL2, GSAP, FIGNL1, ENGASE, CTNND1, ANKRD12, PFKM, ZNF266, PNISR, IL17RC, CDKN2AIP, NEDD1, SLC35A2, KLC1, BMP4, UBR3, ARFIP1, DMKN, TEX9, UMPS, METTL8, TLE3, FAHD2A, BLTP2, ATXN2, ATG16L1, MAP3K9, ARHGAP26, ANAPC15, DDX46, KLHL24, CSAD, IL4I1, CAMK2D, MGAT4B, PPIA, ABHD3, TRMT2B, COL16A1, PGGHG, ITGA7, PACRGL, PSMC3IP, HIPK1, TTC19, NEBL, HOOK2, POPDC3, ATXN2L, MTRES1, THUMPD2, PSMD6, CUL7, CLK4, NGLY1, DOK7, CD79A, CPSF7, STAT6, CSPG5, MST1, NT5M, KLHDC4, RNF214
Column: 41467_2025_62754_MOESM6_ESM.xlsx-A5SS-GeneID

Genes (345): CTNND1, TRMT10B, MRPL21, ADCY9, DYNC2I1, SFSWAP, ZNF101, BZW1, ZNF561, HEXA, SLC25A3, INTS6L, NTMT1, POLL, SREBF1, HNRNPC, RANBP3, ENTPD4, NBPF9, ALG13, CERS5, FANCL, MATCAP1, ATP13A2, ROBO3, ZNF383, PSMC3IP, TRIM24, ARMCX4, VPS29, VPS28, PIDD1, GMPPA, IL4I1, BRCA1, ODF2, PTBP3, PNPT1, COMMD4, SMARCB1, WBP1, PIGA, IMP4, RB1CC1, ESYT3, CYB5A, PDZD4, THUMPD2, BDH2, NT5M, PCMT1, HPN, ZMYM5, NETO2, TRMT9B, INO80E, ISYNA1, APTX, ECT2, PLCD1, BANP, SMARCA2, CSPG5, MAGIX, MTRF1, FAHD2A, PSMD6, EFR3A, SMARCAL1, NEDD1, SH3YL1, ELMOD3, AZIN2, BMP4, CLCN2, RGS9, ZXDC, HYI, GSAP, ATOSA, HNRNPH1, KLHL24, GOLGB1, MIB2, KIT, MMS19, TTC8, DENND1C, NEBL, KLC1, CD46, FIGNL1, KAT2A, CSAD, PYROXD2, COL16A1, KCTD18, GALE, FANCI, AKAP8L, ZNF558, BLTP2, CCDC136, CHTF18, CNOT8, NAA60, UFD1, CCNQ, SURF2, PLPPR2, MRPL55, ZNF35, FBLIM1, TESC, CLEC16A, DDX46, ADAMTS7, CPLANE1, ANKRD12, STARD10, CES2, COP1, CTDSP2, ZFAND1, AMHR2, NUDT16L1, CCDC120, SMUG1, CLK3, EFEMP2, UMPS, TPM1, CFAP410, HOOK2, USP5, PHKG2, ARFIP1, AP1G2, CAMK2D, PFDN5, CEP83, ZDHHC4, GORASP1, CLK4, POPDC3, SASH1, NDUFAF6, MFF, ABHD3, DCUN1D4, SYTL2, PBX4, ADAR, PRMT5, SLC35A2, TMEM150A, RNF214, PNCK, PHC3, METTL8, TRO, GAPVD1, ZWINT, CNBP, CPS1, BCL2L11, BRWD1, R3HDM1, ZBED11, DOK7, KIF2A, ADD1, CCDC191, MAP3K9, SETD2, BCL9, ZNF695, BLTP1, MTRES1, ZGPAT, ABCA5, TRMT2B, PLXNB2, CCNL1, ATG16L2, CTSL, ANK3, BECN1, ZNF384, MBD5, BAG6, MYO5C, DUS3L, RALGDS, CD79A, MST1, PRPSAP2, THBS3, LMO3, BCLAF3, PTPN4, TRAPPC6B, CCDC14, TMEM126B, RAD52, PRKCSH, ING4, CYREN, IP6K2, PRRC2C, RALGAPA1, TNNT2, ITPRID2, FHIP1B, ACAD9, ARHGAP26, TACC2, PNISR, SLC9A6, RWDD2B, PCBP3, TMEM106C, C18orf54, DPM1, FBXL2, CUL7, ATXN2L, TMBIM4, POP5, MAPK10, PACRGL, TTC19, UBR3, CEP170, ZNF302, INPP5J, DAP3, ENGASE, ATG16L1, HIPK1, ANAPC15, ZNF266, MAP4K4, SLC37A4, CDKN2AIP, FAM114A2, GCNT2, PGGHG, PAK4, ZNF280D, NELFCD, PSEN1, CPNE1, STAT6, FUZ, HDHD2, GPN3, ILKAP, EZH2, ZNF276, LRRCC1, KLHDC8B, SPATA18, ZNF418, PPIA, CWC25, CPSF7, ZMYND8, TMEM231, EIF4G2, BCO2, CCHCR1, MADD, NOC2L, MGAT4B, NPHP1, HPS1, TLE3, KLHL17, HGFAC, NOAZFP, DMKN, KIZ, BRF1, IL17RC, PHC1, PLAGL1, RALGPS1, GPR162, TRIM16, POLR2G, ITGB1, CCDC33, AACS, HECTD4, HDLBP, CELF2, ENSA, ANGPT1, PARD3, KAT6B, SLC25A14, PHC2, TEX9, PGAP3, EHBP1L1, PCNT, CHD3, ATG4D, TANC2, BTAF1, ASAH1, RABGGTB, SLC22A17, NGLY1, PRPS2, ATP5MC1, DNAJC27, FBXL19, ZNF415, WDR73, PLEKHH3, ADISSP, DPH2, RMND5B, ATXN2, FAAP100, PFKM, ITGA7, ELOVL1, APEX1, SSBP4, ST3GAL4, RAP1B, KLHDC4, TIRAP, EPS15L1, SMARCA1, MICAL1, POLM, PABPC4, TAF1, SEC31A, TTLL3, SLC44A3
Column: 41467_2025_62754_MOESM6_ESM.xlsx-A5SS-geneSymbol

Genes (426): B4GALT7, HMMR, IMMT, MAPKBP1, ARID1A, MTHFSD, NPAS1, MSI2, SETD6, TIMM17B, TATDN3, PANK4, RNF44, RAVER1, ARRDC1, SSBP2, ABCC5, URM1, PILRB, AMT, FES, ALDH7A1, WDR13, ZNF189, MSTO1, ORC3, POU6F1, RGL3, GGT1, TLK2, ALS2CL, FNBP1, ASAH2B, RBM42, RPS6KA4, GLI2, GIT2, ZNF76, CEP57L1, NOL3, PRKAG1, UNC45A, AGO1, MPPE1, PLXNB1, AFDN, METTL26, MAPK8, SETD5, MIGA2, MAP4K2, ZNF655, IL10RB, HYAL3, OCEL1, MXD1, DHPS, ATG16L2, EPG5, FAM193B, RTTN, PRUNE1, SMYD2, MASTL, NCAPH2, TTC31, SCART1, PCDH18, RCBTB1, PCNX1, PHYKPL, SNX5, SYNGAP1, FASTK, RASAL2, TJAP1, ADGRG1, FDXR, ANO8, ZMYM6, P3H3, CACNA2D1, SDF2, CPNE5, RTCA, TCEA1, ILK, FLII, NUDT17, SERBP1, GMIP, ANKFY1, DUSP12, NME7, ANAPC5, MTRF1L, TSNARE1, ADGRL2, SCRN2, ZNF227, SMUG1, DLG4, FAM219B, IFI27L1, TPM2, FSD1L, AGTRAP, GALT, COMT, RAB3IP, QARS1, FCHO1, CNTNAP3, QKI, DPY19L3, CACNA1G, CPSF4, PROCA1, ENAH, AP5Z1, BTN3A1, SUPT20H, CHRD, ABCA2, RMC1, NPTN, SDAD1, TIMELESS, SLC75A1, SLC37A3, TBC1D17, ANAPC15, LRRC51, ELOVL1, NR6A1, SFPQ, HSF4, NUP62, NAPRT, ATP10D, FXYD1, PUM1, DNAJC10, VPS50, PROSER3, ILF3, ITGB1BP1, PLD3, SORT1, MARF1, SEMA4C, PPP6R3, NCAPH, CIART, PLAGL1, CHERP, KANSL3, BRD7, TRPC4AP, CYB561D1, ZNF711, ANKRD17, USP28, RPL22L1, PSIP1, NUSAP1, DUS1L, TSPAN17, ZDHHC20, FLOT1, PTPRT, CIT, ATP5F1A, RAB34, PIERCE1, PFN2, CUX1, KCNT2, BSDC1, TTC39A, COL26A1, CRTC2, ATXN2L, RNF216, LGMN, ARFGAP1, ANKHD1, SLC20A1, IDH3B, ZNF280D, NECAB3, GLYR1, PHF20L1, IKZF5, KHDC4, PCBP3, FAAH, PLA2G15, PDSS1, TMCC1, TENT4B, ZNF23, COPS3, ATP11A, STING1, NPRL2, TASOR, CCNL2, TMEM120A, MIB2, PPP3CB, KDM5D, ENO3, NAGK, DDX39B, ASF1B, STAP2, SLC23A2, C1RL, SDF4, ERFE, MAP4K4, ADCY6, RAB40C, IGSF9, CYB5R1, CELF3, CPPED1, SLC25A45, GARIN5A, HAUS2, BACC1, HACE1, RIN1, TIMM44, CALCOCO1, UXS1, VEGFB, CCDC12, SECISBP2, NUDT4, ACSL4, SNX6, TMEM231, WDR45, MAN2C1, ACAD11, TMEM150A, WHR1, NPC1, EME1, PORCN, MECOM, DNASE1, TMEM268, SPOPL, KCTD10, ARHGAP6, LETMD1, GABBR1, PPP1R12A, MIEF1, MAMDC4, CLK3, MYRF, RHBDF1, ZNF517, POGLUT1, PHB2, PABIR2, NUDT13, PHF21A, RBM6, CDK10, NBN, ECI2, DUS3L, MEIS2, PNKP, RALGPS1, TSC2, PRKCB, TCF7L2, ALG9, CC2D1B, FAM86B1, RPAIN, SRRT, TMEM214, SAAL1, MRPS22, CARNS1, TM7SF3, RHOT2, CARD8, CCDC24, MCM10, NCOA7, PDLIM7, RNF181, SYNE2, BCLAF1, DDX55, CLINT1, DOCK1, FTSJ1, GMFB, MLST8, CHCHD7, YY1AP1, TARBP2, MARK2, SELENBP1, TRERF1, TSPAN32, MOV10, ADHFE1, DCAF4, ZNF559, ALDH1L2, SEC16A, CFAP410, TUBGCP5, NAB1, PAK1, CLMB, FAM131B, CERS4, UTY, SEC22C, DDX54, HECTD1, PER3, PXN, ALAD, CELF5, CEP192, ZDHHC16, AKAP10, SLC13A3, ADSS1, SLC52A2, TPM1, C1orf159, STRN4, NSMCE2, EPB41L3, TBC1D16, FAM219A, NCKIPSD, KANK2, CELF1, AHDC1, TICRR, DYRK1B, RABL2A, MUS81, CRYZL1, AIRIM, WHAMM, D2HGDH, DSN1, DEF8, TCOF1, DLG1, TMEM161B, SWI5, ZMYND8, KIF1B, APBB3, TCF7, DOK4, RCE1, SEH1L, UBAP2L, SEPTIN11, CPLANE1, NAA40, RAD54B, RNF111, ANKRD11, GBGT1, SULT1A2, TTC23, TTLL3, CCDC138, PDLIM5, SRSF5, REV1, TSPOAP1, IKBKB, AURKB, ABI2, APTX, ALKBH6, ABCB9, SLC35H1, MTFR1L, SEMA6D, ADGRD1, DNAJC21, ERBB2, SNX13, CLMP, HDAC10, SLC43A1, TMX2, MUTYH, REPS2, DNAAF3, DPH2, HELB, SERPINE2, STAU1, CENPT, FKBP8, EXOC7, EIF4G1, STK36, ZNF347, MORF4L2, TOM1L1, COX18, MRPL42, ABHD11, PPP2R2D
Column: 41467_2025_62754_MOESM6_ESM.xlsx-A3SS-GeneID

Genes (427): MUTYH, SLC75A1, SETD5, CNTNAP3, GARIN5A, TOM1L1, FCHO1, EPB41L3, TRERF1, DSN1, RHOT2, PSIP1, WDR45, RNF216, ANAPC5, NECAB3, SEH1L, MXD1, TASOR, COMT, PHF21A, KCNT2, SLC37A3, ABCA2, DDX39B, AHDC1, TSPAN17, PPP6R3, SCART1, AKAP10, VEGFB, CDK10, DDX55, NUP62, KANSL3, TUBGCP5, CRTC2, TICRR, AFDN, NUDT17, PRUNE1, APBB3, FES, SDF4, WDR13, ALKBH6, SMYD2, RPL22L1, FSD1L, RAD54B, GALT, SYNE2, ZNF189, CYB5R1, SERBP1, TMEM268, FDXR, MORF4L2, ANKRD17, UNC45A, ECI2, STRN4, PLXNB1, ZNF227, MTHFSD, TCOF1, RPAIN, ACAD11, ZDHHC16, LGMN, MCM10, ALAD, TMEM214, SPOPL, DCAF4, HSF4, MIGA2, CELF1, SELENBP1, RTTN, SNX6, PCNX1, WHAMM, ERFE, RASAL2, CCDC12, STAU1, PHF20L1, SLC23A2, ADGRL2, PPP3CB, GGT1, ZMYM6, GBGT1, SEPTIN11, NPTN, TRPC4AP, GMIP, ARID1A, CPSF4, TCF7L2, LETMD1, EIF4G1, RGL3, TCEA1, GIT2, RCBTB1, TLK2, ALS2CL, FNBP1, ADCY6, TPM1, GMFB, ORC3, RIN1, ANKHD1, IGSF9, ANKFY1, SMUG1, TENT4B, NBN, KDM5D, CIT, PLAGL1, CEP57L1, TM7SF3, FAM131B, DPY19L3, SEMA4C, FAM219A, SDAD1, TSNARE1, CHERP, DOK4, RAB34, PLA2G15, TBC1D16, CCDC138, MAP4K2, SLC43A1, MAPKBP1, CYB561D1, SUPT20H, TPM2, ZNF517, NAGK, GABBR1, TATDN3, PLD3, CPNE5, TBC1D7, ELOVL1, ERBB2, NUDT4, D2HGDH, CACNA1G, NME7, COX18, PHB2, HDAC10, FAM219B, WHR1, SRSF5, SORT1, CUX1, ZNF280D, KHDC4, POGLUT1, AIRIM, CEP192, P3H3, ZDHHC20, SETD6, ABCB9, FAM86B1, YY1AP1, ZNF559, MSI2, CACNA2D1, REV1, RABL2A, IFI27L1, DDX54, PIERCE1, DPH2, CHCHD7, PNKP, NUDT13, MUS81, C1RL, CPLANE1, PHYKPL, SSBP2, MOV10, BTN3A1, IDH3B, AP5Z1, MIB2, TJAP1, PROSER3, SEMA6D, AMT, ATG16L2, PUM1, PRICKLE4, PXN, NSMCE2, STK36, TMEM150A, NAB1, TARBP2, MEIS2, TSPAN32, SULT1A2, ANO8, ATP5F1A, NPAS1, UTY, NAPRT, FKBP8, ALG9, ENAH, PDLIM7, PORCN, RCE1, CCDC24, RTCA, ALDH7A1, IMMT, SLC52A2, TMCC1, RHBDF1, TBC1D17, CC2D1B, SAAL1, CENPT, ANKRD11, NPRL2, VPS50, SEC22C, C1orf159, NCKIPSD, PILRB, ZNF76, IKBKB, RAB40C, SFPQ, KANK2, SLC20A1, OCEL1, PANK4, ADGRD1, ARRDC1, MRPL42, COL26A1, MRPS22, SDF2, ATP11A, SCRN2, TTC31, BCLAF1, PDSS1, CRYZL1, ABCC5, B4GALT7, ABI2, ALDH1L2, DNAJC10, CLINT1, DOCK1, CERS4, TMEM231, PER3, HELB, POU6F1, KCTD10, ILK, DNAAF3, ARHGAP6, RPS6KA4, HACE1, CARNS1, MAPK8, DUSP12, MTFR1L, SEC16A, SLC13A3, NAA40, ABHD11, PPP1R12A, SNX5, BRD7, SERPINE2, CELF5, TMEM161B, MARK2, HMMR, ADSS1, ILF3, RAVER1, HYAL3, URM1, APTX, TMEM120A, DNAJC21, PCDH18, TSC2, MAMDC4, CLMP, COPS3, PRKCB, TSPOAP1, MTRF1L, SLC35H1, BSDC1, TIMELESS, MAP4K4, CELF3, CHRD, RAB3IP, AURKB, EPG5, UBAP2L, IL10RB, FAAH, MAN2C1, MIEF1, FXYD1, LRTOMT, IKZF5, CLMB, ATP10D, PFN2, NUSAP1, NR6A1, MECOM, UXS1, MARF1, ZNF655, MLST8, TIMM17B, PCBP3, ADGRG1, PTPRT, FTSJ1, PROCA1, RBM42, FASTK, HECTD1, CFAP410, AGTRAP, PDLIM5, REPS2, TTC39A, RNF44, TCF7, DYRK1B, NCAPH, DUS3L, MYRF, FLII, ASF1B, ZNF347, AGO1, BACC1, MASTL, PABIR2, EME1, DNASE1, MSTO1, DUS1L, CPPED1, PAK1, SYNGAP1, KIF1B, SECISBP2, STING1, SLC25A45, CIART, CCNL2, FAM193B, TTLL3, GLI2, STAP2, ITGB1BP1, NOL3, HAUS2, SRRT, EXOC7, DHPS, SNX13, ENO3, RNF111, PRKAG1, ADHFE1, RALGPS1, RMC1, METTL26, ZMYND8, CALCOCO1, ATXN2L, NCOA7, ANAPC15, SWI5, RNF181, MPPE1, TTC23, ASAH2B, CARD8, USP28, DEF8, PPP2R2D, TIMM44, DLG4, NCAPH2, CLK3, NPC1, ZNF23, QKI, ZNF711, TMX2, DLG1, ARFGAP1, GLYR1, RBM6, ACSL4, FLOT1
Column: 41467_2025_62754_MOESM6_ESM.xlsx-A3SS-geneSymbol

Genes (42): MIA2, SOBP, MARK2, CCDC88A, SLC9A7, LRRFIP1, MFF, USP28, PBX1, GPATCH8, SYNGAP1, FLOT2, SLC37A4, COBLL1, WNK2, HNRNPDL, SVIL, FAM135A, ADAM22, ZNF827, DLG4, RBFOX2, SSBP3, SRCAP, TNNT2, PBRM1, CLCN6, MBTD1, ZNF326, CNEP1R1, ZNF844, ATXN7L1, MLIP, SORBS2, ATRX, R3HDM1, KCNN1, KIF21A, CREM, TACC2, SYNC, DNM1
Column: 41467_2025_62754_MOESM6_ESM.xlsx-ES_conserved_concordant-GeneID_Human; 41467_2025_62754_MOESM6_ESM.xlsx-ES_conserved_concordant-geneSymbol_Human

Genes (147): SUGP2, PUM1, TARDBP, PPIL4, FXR2, ZNF622, GPKOW, GRSF1, SLBP, SMNDC1, U2AF2, SDAD1, EIF4G2, FAM120A, NONO, LIN28B, WDR43, NSUN2, TIA1, PABPN1, HNRNPM, SUPV3L1, YBX3, POLR2G, PCBP2, APOBEC3C, PABPC4, DDX24, RBM22, SND1, AKAP1, WRN, SF3A3, ZC3H11A, DDX6, AARS1, TIAL1, G3BP1, EFTUD2, FASTKD4, FKBP4, ZC3H8, XRN2, SAFB2, UTP18, HNRNPU, STAU2, PHF6, SRSF9, LARP7, DDX59, XRCC6, CDC40, GNL3, NKRF, AATF, LSM11, PRPF8, DDX52, AQR, EWSR1, GRWD1, CSTF2, KHSRP, WDR3, UTP3, XPO5, PPIG, SAFB, LARP4, CPSF6, UPF1, DGCR8, NIP7, PUM2, TRA2A, CPEB4, KHDRBS1, CSTF2T, NIPBL, GTF2F1, QKI, FXR1, PTBP1, FTO, IGF2BP3, NPM1, METAP2, FMR1, HNRNPUL1, BCLAF1, BCCIP, UCHL5, YWHAG, FUBP3, MTPAP, IGF2BP2, EIF3G, DDX3X, BUD13, AGGF1, HLTF, HNRNPA1, RBM15, EXOSC5, SRSF7, ILF3, SF3B4, DDX42, EIF3H, NOLC1, IGF2BP1, DDX55, GEMIN5, SFPQ, HNRNPC, U2AF1, TAF15, HNRNPL, RO60, PRPF4, EIF3D, PCBP1, SERBP1, NCBP2, AKAP8L, RBM5, SF3B1, MATR3, ABCF1, DKC1, DHX30, HNRNPK, RPS3, DDX21, ZNF800, ZRANB2, SRSF1, SUB1, FASTKD2, NOL12, DDX51, RBFOX2, SLTM, DROSHA, SSB, FUS
Column: 41467_2025_62754_MOESM7_ESM.xlsx-RBP_enrichment_ES_Excluded-RBP_related_to_eCLIP_experiment; 41467_2025_62754_MOESM7_ESM.xlsx-RBP_enrichment_ES_Included-RBP_related_to_eCLIP_experiment

Genes (31): PCBP2, DDX59, RBM15, UCHL5, SF3B4, U2AF2, HNRNPM, GRWD1, UPF1, IGF2BP1, BUD13, TARDBP, TIA1, YBX3, DDX3X, PTBP1, SND1, KHSRP, CSTF2, ILF3, SFPQ, PCBP1, AQR, RPS3, SUB1, HNRNPK, NONO, PUM2, AKAP1, EIF3D, IGF2BP2
Column: 41467_2025_62754_MOESM7_ESM.xlsx-pCharme_eCLIP_CITS_motifs-RBP

Genes (9): PCBP4, PTBP2, QKI, PCBP2, PCBP3, ZNF638, RBM8A, PTBP3, PTBP1
Column: 41467_2025_62754_MOESM7_ESM.xlsx-pCharme_RNAcompete-RBP_Name

Genes (8): PTBP2, PTBP3, PCBP2, ZNF638, PCBP3, PTBP1, PCBP4, QKI
Column: 41467_2025_62754_MOESM7_ESM.xlsx-pCharme_RNAcompete-DBID

Genes (16): GOLGB1, BMS1, SUPT6H, IFI16, DDX23, HTATSF1, SART3, TPX2, CGN, DDX10, MTCL1, TCERG1, NUMA1, STK10, MAP1B, TNPO1
Column: 41467_2025_62754_MOESM7_ESM.xlsx-pCharme_catRAPID_interact-RBP

Genes (15): RBM47, PTBP1, ELAVL3, SF3A3, ACIN1, ELAVL4, SRSF3, KHDRBS3, FUS, DDX59, PCBP2, ILF3, PCBP1, TIAL1, ELAVL2
Column: 41467_2025_62754_MOESM7_ESM.xlsx-pCharme_catRAPID_motif-RBP

Paper: PMC12374974
